Paper: PMC11411074 (part 3 of 4)
Gene lists read by software from the paper's tables and supplementary files (Rummagene). Names were converted to human gene symbols, whatever the organism studied; row order is not kept.

Column: 41467_2024_52490_MOESM13_ESM.csv--response_id
Genes (1657): A2ML1, A4GALT, AARS2, ABCA4, ABCB1, ABCB4, ABCB5, ABCB8, ABCD1, ABCD3, ABCF2, ABI2, ABRAXAS2, ABT1, ABTB1, ACAD9, ACAP2, ACBD4, ACER2, ACHE, ACSL1, ACSL4, ACTA2, ACTL6B, ACTR3C, ADAM11, ADAM22, ADH4, ADH5, ADH6, ADIPOR1, ADM2, ADNP, ADO, ADPRH, AFMID, AGAP3, AGFG1, AGFG2, AGTRAP, AICDA, AIFM3, AIMP1, AKAP3, AKR1A1, ALCAM, ALDH1A1, ALG12, ALG14, ALPK1, AMIGO3, AMMECR1, AMT, ANG, ANGPTL7, ANK2, ANKFN1, ANKRD37, ANKRD54, ANKRD55, ANKS1A, ANO5, ANXA1, ANXA13, AOC1, AP1AR, AP1B1, AP1S1, AP2S1, AP4M1, AP5B1, APEH, APEX1, APOBEC3A, APOBEC3B, APOBEC3C, APOBEC3D, APOBEC3F, APOBEC3G, APOBEC3H, APOD, AQP2, AQP6, ARAP3, ARFGAP3, ARHGAP26, ARHGAP29, ARHGAP35, ARHGAP4, ARHGEF33, ARHGEF40, ARL15, ARL17A, ARL17B, ARL2, ARL4D, ARL8A, ARMC3, ARSA, ARVCF, ASAP2, ASB16, ASCC2, ASCL5, ASIC1, ASIC3, ASXL1, ATAD2, ATF1, ATG2A, ATG9B, ATL2, ATN1, ATP1B4, ATP2B1, ATP2B3, ATP5MGL, ATP6AP1, ATPAF1, ATR, ATXN1, ATXN3L, ATXN7L3, AZGP1, B3GALT4, B4GALT5, BAD, BAIAP2L2, BAK1, BAMBI, BATF2, BBC3, BCAP31, BCAS4, BCDIN3D, BCL11A, BCL3, BCLAF3, BIK, BIRC5, BKGD, BLTP3A, BMI1, BMP8B, BRD1, BRD2, BRPF3, BSN, BTN1A1, BTN2A1, BTN2A2, BTN3A1, BTN3A2, BTN3A3, C12orf57, C18orf54, C19orf12, C1GALT1C1, C1QL1, C1QL4, C1R, C1RL, C1S, C1orf167, C20orf144, C20orf203, C22orf23, C3AR1, C3orf18, C3orf62, C5AR1, C5AR2, C5orf22, C6orf89, C8orf76, C8orf89, CABP7, CACNA1F, CACNA2D2, CADM4, CALM3, CAMK2D, CAMKV, CAND1, CANT1, CAP1, CAPN1, CAPN11, CARD10, CASP3, CASTOR1, CATSPERH, CATSPERZ, CBFA2T2, CBLB, CBX1, CBX2, CBX4, CBX6, CBX7, CBX8, CBY1, CCDC110, CCDC120, CCDC157, CCDC163, CCDC167, CCDC17, CCDC200, CCDC22, CCDC43, CCDC61, CCDC68, CCDC71, CCDC8, CCDC88B, CCDC9, CCND2, CCNE2, CCNO, CCNQ, CD163L1, CD83, CDC27, CDC42BPG, CDC42EP1, CDC42EP2, CDC42EP3, CDC5L, CDCA5, CDHR4, CDK5, CDK5RAP1, CDK5RAP3, CDKL4, CDKN1A, CEACAM19, CEACAM20, CEBPB, CENPU, CEP19, CEP295, CERS5, CFAP107, CFAP418, CFAP92, CFAP96, CFAP97, CFL1, CHD8, CHKB, CHPF2, CHST15, CHST2, CISH, CITED4, CKMT2, CLASP2, CLCN4, CLCN6, CLDN15, CLDN5, CLEC2L, CLEC4A, CLSTN3, CMTR1, CMYA5, CNBP, CNN3, CNPY4, COBLL1, COL11A2, COL26A1, COL4A3, COL4A4, COL9A2, COMMD2, COMMD3, COMMD7, COMT, COPG1, COPS6, COPZ2, COX11, COX14, COX17, COX8A, CPNE5, CPPED1, CPSF3, CPT1B, CRACR2A, CRELD2, CRKL, CROT, CSNK1E, CSRNP3, CSRP1, CT47B1, CTAG2, CTBP2, CTLA4, CTPS1, CUL4B, CUTA, CXXC4, CYB561D2, CYB5R1, CYB5R3, CYP1B1, CYP20A1, CYP2D6, CYP3A4, CYP3A43, CYP3A5, CYP4X1, CYTH1, DACT3, DAG1, DALRD3, DAXX, DBF4, DBF4B, DCAKD, DDX17, DEK, DELE1, DEMA1, DENND4C, DENND6B, DERL1, DEUP1, DGCR6L, DGCR8, DHFR, DHH, DHRS3, DHX29, DHX34, DHX57, DHX8, DIAPH1, DIP2B, DIPK2A, DKC1, DLGAP2, DMBX1, DMC1, DMPK, DMTF1, DMWD, DNAAF19, DNAH11, DNAH17, DNAJC1, DNAJC22, DNAJC4, DNAL4, DNASE1L1, DNMT3B, DOCK3, DPF2, DPM1, DPY19L4, DRAXIN, DRC5, DRG1, DROSHA, DTNBP1, DUSP15, DUSP18, DUSP3, DUSP6, DUSP9, DYNLT2B, DYRK2, DYRK4, E2F1, EBLN1, EBP, EDN2, EEF1AKMT2, EEFSEC, EFCAB13, EFCAB14, EFCAB6, EFCAB8, EFEMP2, EFTUD2, EGR2, EHBP1L1, EHD1, EIF1AX, EIF2A, EIF3L, EIF4E, EIF4E3, EIF4ENIF1, ELAPOR2, ELF3, ELOC, EMD, EMG1, EML2, ENGASE, ENO2, ENPP6, EPHB4, EPO, ERAS, ERICH1, ERICH6, ESRP1, ESRRA, ETFA, ETHE1, ETV4, ETV7, EWSR1, EXO5, EXOSC10, F3, FAAH, FAIM2, FAM151B, FAM171A2, FAM186A, FAM186B, FAM227A, FAM241A, FAM3A, FAM50A, FAM53B, FAM89B, FAM8A1, FAM90A1, FAM91A1, FAM9C, FANCF, FASTK, FAT3, FAU, FBXO2, FBXO24, FBXO25, FBXO32, FBXO44, FBXO45, FBXO46, FBXO6, FBXW11, FCHSD1, FER1L6, FERMT3, FERRY3, FGD2, FGF18, FGF23, FIS1, FKBP2, FKRP, FLNA, FLRT1, FMC1, FMC1-LUC7L2, FMNL3, FOCAD, FOXA3, FOXJ2, FOXO6, FOXP1, FOXP3, FRMD8, FSBP, FSTL1, FTSJ1, FZD2, G6PC3, G6PD, GAB3, GAGE1, GAGE10, GAGE12D, GAGE12E, GAGE12F, GAGE12H, GAGE12J, GAGE13, GAGE2A, GAL3ST1, GAL3ST4, GALM, GALNT11, GALNT3, GALNT4, GALNT8, GALR3, GAS2, GAS2L1, GATA1, GATA2, GCA, GCAT, GDF7, GDI1, GEM, GEMIN6, GFAP, GFOD1, GGA1, GIGYF1, GIMAP1, GIMAP2, GIPR, GJC1, GJC3, GK5, GLOD5, GLUD2, GMPPB, GMPR, GNAI2, GNB1L, GNB2, GNG8, GNPDA1, GOLPH3, GOSR2, GPATCH8, GPBP1, GPBP1L1, GPC2, GPD1, GPHA2, GPKOW, GPM6B, GPR137, GPR156, GPR37L1, GPR4, GPX5, GPX8, GRIP1, GRIPAP1, GRM3, GRN, GSK3B, GSPT1, GSTCD, GTF2E1, GTPBP1, GTPBP2, H1-0, H1-1, H1-10, H1-2, H1-3, H1-4, H1-5, H1-6, H2AC1, H2AC11, H2AC12, H2AC13, H2AC15, H2AC16, H2AC17, H2AC4, H2AC6, H2AC7, H2AC8, H2BC1, H2BC11, H2BC12, H2BC13, H2BC15, H2BC17, H2BC3, H2BC4, H2BC5, H2BC6, H2BC7, H2BC8, H2BC9, H3C1, H3C10, H3C12, H3C6, H3C7, H4C1, H4C11, H4C2, H4C3, H4C4, H4C5, H4C8, H4C9, HACD4, HAUS6, HAUS7, HCCS, HCFC1, HCK, HDAC10, HDAC3, HDAC5, HDAC6, HELB, HEMK1, HEPH, HEXIM1, HEXIM2, HFE, HGD, HIC2, HIF3A, HIGD1B, HIPK2, HLA-DMA, HLA-DOA, HLA-DOB, HLA-DPA1, HLA-DPB1, HLF, HMCES, HMG20A, HMGA1, HMGB1, HMGN4, HNRNPC, HNRNPCL1, HNRNPLL, HOMER1, HPDL, HROB, HS1BP3, HSD17B8, HSP90AB1, HSPB3, HTR7, HYAL1, HYAL2, HYAL3, IAH1, ID2, IDH3G, IFIH1, IFIT1, IFIT2, IFIT3, IFIT5, IFRD2, IFT22, IFT56, IGFL2, IGFN1, IGSF10, IHO1, IKBKG, IL40, IL6ST, ILRUN, IMPDH2, INAFM1, ING2, INKA1, INPP5J, INTS12, INTS8, IP6K1, IPO9, IRAK1, IRAK3, IRF2, IRF2BP1, IRGQ, IRS1, ISL2, ISY1, ITGA2B, ITGB1BP1, ITGB3, ITGB8, ITPR3, JARID2, JMJD1C, JOSD1, KAT5, KATNAL1, KBTBD12, KCNB1, KCND1, KCNE5, KCNG1, KCNH2, KCNH3, KCNJ4, KCNK7, KCNN4, KCNQ4, KCTD20, KDELR3, KDM1B, KDM5B, KIAA1217, KIAA1549, KIAA2013, KIDINS220, KIF13A, KIF18B, KIF20B, KIF3B, KIFC1, KLHDC7B, KLHDC8B, KLHL12, KLHL22, KLHL27, KLRG1, KMT2D, KNCN, KPNB1, KPTN, L1CAM, LAGE3, LAMB2, LAMP2, LAMTOR4, LAPTM4A, LARP4, LARP7, LAS1L, LDAH, LEMD2, LGALS1, LGALS2, LGALS3BP, LGR6, LHPP, LIF, LIMA1, LIMK2, LINGO1, LIPA, LITAF, LLPH, LMBR1L, LMF2, LMOD1, LPCAT3, LRCH4, LRP2BP, LRRC23, LRRC37A, LRRC37A2, LRRC41, LRRC46, LRRC58, LRRC61, LRRC73, LRRC74B, LSM12, LSMEM2, LTBP3, LUC7L2, LURAP1, LY96, LYPD3, LYPD5, LZTR1, M6PR, MACC1, MACROD1, MAD2L1BP, MAD2L2, MAFF, MAGEA1, MAGIX, MAJIN, MAP3K1, MAP3K11, MAP3K15, MAP4K2, MAP4K3, MAP7D2, MAPK11, MAPK12, MAPK13, MAPK8IP2, MAPKAPK3, MAPRE1, MASP2, MAST2, MBLAC1, MBOAT2, MCAT, MCIDAS, MCM2, MCM7, MCRS1, MCTS1, MCUR1, MDGA1, MECP2, MED12L, MED15, MED17, MEIOC, MEIOSIN, MEIS3, MELTF, MEN1, MEPCE, METAP1, METTL17, METTL3, MFAP5, MFF, MFN2, MFNG, MFSD2A, MGLL, MICALL1, MID1, MIER3, MIIP, MIOX, MKNK1, MLC1, MLLT10, MLLT3, MMACHC, MMD, MOB3C, MOCS3, MOGAT3, MON1A, MORC2, MORN2, MOSPD3, MOV10L1, MPP1, MPP2, MPP3, MPP7, MRPL10, MRPL14, MRPL49, MRPS18A, MSH3, MSN, MSRB2, MST1, MST1R, MTAP, MTCH1, MTFP1, MTHFR, MTMR12, MTMR3, MTOR, MTREX, MTSS1, MTTP, MTUS2, MTX3, MUC12, MUC20, MUC3A, MUC4, MUS81, MUTYH, MYCL, MYL4, MYLIP, MYLK2, MYPOP, NAA10, NAA40, NAA80, NAALADL1, NAGS, NANOG, NAPA, NASP, NAT16, NAV1, NBEAL1, NCAPH2, NCBP2, NCBP2AS2, NCKAP5L, NDFIP1, NDRG2, NDUFA9, NDUFAF3, NDUFAF6, NDUFB4, NDUFB9, NDUFS4, NECAB3, NECAP1, NEFH, NEUROG2, NF2, NFAM1, NFE2L1, NFKBIE, NFYC, NICN1, NIPSNAP1, NKAPL, NMT1, NOL12, NOL4L, NOL7, NOS3, NOVA2, NPAS1, NPEPPS, NPIPB2, NPM1, NPPA, NPR3, NPRL2, NPTXR, NRBF2, NRG4, NRROS, NRXN2, NSF, NSUN4, NTAQ1, NUB1, NUDT22, NUDT3, NUP153, NXT2, NYAP1, OAT, OFD1, OPA3, OR10G3, OR2AE1, OR2B2, OR2B6, OR4F21, OR5AU1, OSBP2, OSBPL7, OSGEP, OSM, OSR1, OTUB1, OTUD1, OTUD5, OVOL1, P2RX6, P4HTM, PACSIN1, PACSIN2, PAGE1, PAK2, PANK1, PANX2, PAPOLG, PAQR9, PARD3B, PARD6B, PARP11, PARP12, PARVB, PATZ1, PCDH1, PCDH12, PCDHGA1, PCDHGA10, PCDHGA2, PCDHGA3, PCDHGA4, PCDHGA5, PCDHGA6, PCDHGA7, PCDHGA8, PCDHGA9, PCDHGB1, PCDHGB2, PCDHGB3, PCDHGB5, PCDHGB6, PCDHGB7, PCNX3, PCOLCE, PCOLCE2, PCSK1N, PCTP, PCYT1A, PDCD6IP, PDGFB, PDHA1, PDRG1, PDXP, PDZD2, PDZD4, PDZK1IP1, PEAK1, PEDS1, PES1, PEX13, PEX5, PFDN6, PFN2, PGBD1, PGS1, PHB2, PHC1, PHF1, PHLDA3, PHLDB3, PI16, PI4KA, PICK1, PIGX, PIGZ, PIK3IP1, PIK3R3, PILRA, PILRB, PIM1, PIM2, PIM3, PINLYP, PIP4K2A, PIP4P1, PLA2G3, PLA2G6, PLAGL2, PLAUR, PLCB3, PLCD3, PLEKHF1, PLEKHF2, PLIN2, PLOD1, PLOD3, PLP2, PLPP1, PLS1, PLXNA3, PLXNB2, PLXNB3, PNCK, PNMA3, PNMA5, PNMA6A, PNMA8A, PNP, PNPLA1, PNPLA3, PNPO, POC1B, POC1B-GALNT4, PODXL2, POFUT1, POLA2, POLDIP3, POLH, POLQ, POLR1C, POLR2F, POM121L2, POMGNT1, POP4, POP7, POPDC2, PORCN, PPA2, PPFIA4, PPIL1, PPP1R12B, PPP1R14B, PPP1R2, PPP1R35, PPP1R3F, PPP2R5B, PPP5C, PPP6R2, PPT1, PPY, PQBP1, PRAF2, PRDX1, PRDX5, PRICKLE3, PRIMPOL, PRKAG2, PRKD2, PRMT8, PRPF40B, PRPH, PRPS2, PRSS16, PSG9, PSMB8, PSMB9, PSMD14, PSTPIP1, PTGIR, PTGIS, PTPN1, PTPN6, PTPN7, PUM2, PUS10, PVR, PVRIG, PXMP4, PXT1, PYGM, PYY, QARS1, QPCTL, QRICH1, RAB27B, RAB2B, RAB43, RAB7A, RAB9A, RABIF, RABL2B, RABL3, RACGAP1, RAD51AP1, RAD54B, RAD54L, RANBP1, RANBP9, RAP1B, RAP1GDS1, RAPH1, RARRES2, RASGRF2, RASGRP2, RASL10A, RASSF1, RBFOX3, RBM3, RBM5, RBM6, RBMS1, RBP5, RCN2, RCOR2, RDH10, REEP3, REL, RELA, RELL2, RENBP, REPIN1, RFPL1, RGL2, RHBDD1, RHBDD3, RHEB, RHEBL1, RHOA, RHOB, RHOXF1, RHOXF2, RHOXF2B, RIMKLB, RIMS3, RING1, RIPOR3, RLF, RMDN2, RNASE1, RNASE4, RNASE6, RNASEH2C, RNF114, RNF123, RNF13, RNF139, RNF14, RNF168, RNF182, RNF185, RNF215, RNF8, RNPEP, RPGRIP1, RPL10, RPL7, RPN1, RPP30, RPRML, RPS10, RPS10-NUDT3, RPS18, RPS6, RPS6KA3, RPS6KA4, RRAGA, RRP7A, RSL1D1, RSPH6A, RSPH9, RTL10, RTL9, RTN4R, RUNDC3A, RUNDC3B, RUNX2, RUVBL1, RWDD3, RWDD4, RXRB, RYBP, SAC3D1, SACK1A, SAE1, SALL2, SAMM50, SANBR, SAP25, SAXO1, SAXO6, SBF1, SBSPON, SCAPER, SCARF2, SCGN, SCMH1, SCN2A, SCN3A, SCRN2, SCUBE1, SCUBE3, SCYL1, SDC1, SEC14L2, SEC14L4, SEC14L6, SEC61A1, SELENOM, SELENOO, SELENOT, SEMA3B, SEMA3F, SENP5, SEPTIN5, SEPTIN9, SERHL2, SERINC5, SERP1, SERPIND1, SERPINE1, SETD9, SF1, SF3A1, SFI1, SH3BP1, SH3KBP1, SH3PXD2B, SHANK3, SHISA4, SIAH2, SIPA1, SIRT5, SIX5, SKIDA1, SLC10A3, SLC11A2, SLC12A9, SLC16A12, SLC19A3, SLC1A5, SLC22A11, SLC24A2, SLC25A39, SLC25A4, SLC25A40, SLC25A45, SLC29A1, SLC2A14, SLC2A3, SLC35A2, SLC35B2, SLC35E4, SLC36A4, SLC38A11, SLC38A3, SLC38A5, SLC38A9, SLC39A2, SLC39A7, SLC4A1, SLC4A2, SLC51A, SLC6A8, SLC7A1, SLC8A2, SLC9A8, SLFNL1, SMAP2, SMARCD1, SMARCD3, SMCO1, SMCO4, SMG9, SMIM29, SMIM9, SMTN, SNAI1, SNAP29, SNN, SNRPC, SNRPD2, SNTA1, SNX11, SNX15, SNX18, SNX25, SNX29, SNX32, SOCS3, SOS1, SP2, SP4, SP6, SP8, SPACDR, SPAG6, SPATA2, SPATS2, SPDEF, SPDYC, SPDYE3, SPRY4, SPSB2, SRM, SRPK3, SRRM5, SRRT, SRSF3, SRSF7, SSR4, SSX1, SSX3, SSX5, STAG3, STAMBPL1, STARD6, STAU2, STIP1, STK10, STK38, STMND1, STOX2, STRN4, STXBP4, STXBP5L, SUB1, SUCLG1, SULT4A1, SUN2, SUPT16H, SUPT3H, SUV39H1, SVIL, SVIP, SVOPL, SYCE3, SYMPK, SYNGAP1, SYNGR2, SYP, SYT2, SYVN1, TAF11, TAF1D, TAF6, TAFAZZIN, TAL1, TANGO2, TANK, TAP1, TAP2, TAPBP, TARDBP, TARS1, TATDN1, TBC1D10A, TBC1D22B, TBC1D25, TBC1D31, TBCK, TBKBP1, TBL1X, TBR1, TBX1, TBXAS1, TCEANC, TCF20, TCF4, TCN2, TCTA, TDRP, TENT2, TERF1, TESK2, TET2, TEX101, TEX38, TFE3, TFR2, TFRC, THAP7, THBS4, THOC5, THUMPD2, TIFA, TIGAR, TIGD3, TIMM17A, TIMM17B, TIMP2, TJAP1, TK1, TKTL1, TLCD4, TLCD4-RWDD3, TLR7, TM4SF19, TM4SF20, TM7SF2, TM9SF4, TMBIM4, TMBIM6, TMC6, TMC8, TMCO2, TMEM100, TMEM101, TMEM115, TMEM151B, TMEM160, TMEM164, TMEM178A, TMEM183A, TMEM184B, TMEM187, TMEM191C, TMEM213, TMEM217, TMEM243, TMEM253, TMEM255A, TMEM266, TMEM63B, TMEM65, TMEM69, TMEM70, TMEM9, TMSB4X, TMT1A, TMUB1, TMUB2, TNFRSF17, TNFRSF1B, TNFRSF8, TNK2, TNNT2, TNRC6C, TOE1, TOM1L1, TOMM22, TOX4, TP53INP1, TPI1, TPMT, TPPP2, TPRA1, TRABD, TRAIP, TRAPPC11, TRAPPC14, TRAPPC2, TREX2, TRIM24, TRIM38, TRIM4, TRIM56, TRIOBP, TRIP6, TRIT1, TRMT10A, TRMT112, TRMT2A, TROAP, TRPC1, TRPT1, TSC22D2, TSC22D4, TSPAN1, TSPAN3, TSPAN5, TSPO, TTC21B, TTC32, TTLL1, TTLL12, TTLL9, TUBA1A, TUBA1B, TUBA1C, TUBGCP6, TUSC2, TXNDC11, TXNRD2, TYMP, TYW2, U2SURP, UBA7, UBE2L5, UBE2T, UBE2V1, UBE2W, UBIAD1, UBL3, UBL4A, UBN2, UBTD2, UBTF, UBXN7, UFSP1, UFSP2, UQCC2, UQCR10, UQCRFS1, UQCRH, USP19, USP34, USP36, USP4, USPL1, VEGFA, VEGFB, VGF, VIRMA, VPS13D, VPS51, VPS52, VSIG4, VSTM5, WAC, WAS, WDR12, WDR13, WDR35, WDR45, WDR46, WDR53, WDR6, WDR86, WNT3, WWC3, WWTR1, XPO1, XPO5, XRCC1, XRN1, XXYLT1, YIPF3, ZBED4, ZBTB22, ZBTB33, ZBTB9, ZC3H12B, ZC3H4, ZC3H7A, ZC3HAV1, ZCCHC9, ZCWPW1, ZDHHC19, ZDHHC8, ZFAND3, ZFAND5, ZFP69, ZFP69B, ZFP92, ZFPL1, ZFR, ZFYVE16, ZGRF1, ZHX1, ZHX1-C8orf76, ZKSCAN1, ZKSCAN3, ZKSCAN4, ZKSCAN8, ZMAT5, ZMPSTE24, ZMYND10, ZNF112, ZNF155, ZNF165, ZNF180, ZNF182, ZNF184, ZNF219, ZNF221, ZNF222, ZNF223, ZNF224, ZNF225, ZNF226, ZNF227, ZNF229, ZNF230, ZNF233, ZNF234, ZNF235, ZNF275, ZNF283, ZNF284, ZNF285, ZNF3, ZNF322, ZNF341, ZNF391, ZNF404, ZNF428, ZNF45, ZNF541, ZNF575, ZNF576, ZNF596, ZNF630, ZNF684, ZNF74, ZNF775, ZNF81, ZNHIT1, ZNHIT2, ZNRD2, ZRANB1, ZSCAN12, ZSCAN16, ZSCAN21, ZSCAN23, ZSCAN26, ZSCAN31, ZSCAN9, ZSWIM5

Column: 41467_2024_52490_MOESM14_ESM.csv--response_id
Genes (47): ACSL4, ANK2, ANO5, ANXA1, BCL11A, BIK, CALM3, CCND2, CCNE2, CHD8, CHST2, CUTA, DNMT3B, EHD1, EIF1AX, ELAPOR2, FOXP1, GALM, GMPR, GNB2, HLA-DMA, HMGA1, IRAK1, JMJD1C, KCNN4, KDM1B, METTL17, NAA40, NDUFB4, PLIN2, PPT1, PQBP1, RAB2B, RNF182, SLC35E4, SLC4A2, SOS1, TCF4, TLCD4, TMSB4X, TPMT, TSPAN5, TUBGCP6, UBTF, WDR46, ZC3HAV1, ZDHHC19

Column: 41467_2024_52490_MOESM16_ESM.csv--response_id
Genes (1361): A4GALT, AARS2, ABCB1, ABCB8, ABCD1, ABCD3, ABI2, ABRAXAS2, ABT1, ABTB1, ACAD9, ACAP2, ACBD4, ACHE, ACSL1, ACSL4, ACTL6B, ADAM11, ADAM22, ADH5, ADIPOR1, ADNP, ADO, ADORA1, AFMID, AGAP3, AGFG1, AGFG2, AGTRAP, AIMP1, AKAP3, AKR1A1, ALCAM, ALG12, ALG14, ALPK1, AMMECR1, AMT, ANK2, ANKFN1, ANKRD37, ANKRD54, ANKS1A, ANO5, AP1AR, AP1B1, AP1S1, AP2S1, AP4M1, AP5B1, APEH, APEX1, AQP5, ARFGAP3, ARHGAP26, ARHGAP29, ARHGAP35, ARHGAP4, ARHGEF33, ARHGEF40, ARL15, ARL17A, ARL17B, ARL2, ARL4D, ARL8A, ARPP21, ARSA, ARVCF, ASAP2, ASCC2, ASIC1, ASIC3, ASXL1, ATAD2, ATF1, ATG2A, ATG9B, ATL2, ATN1, ATP2B1, ATP2B3, ATP5MGL, ATP6AP1, ATPAF1, ATR, ATXN1, ATXN7L3, B3GALT4, B4GALT5, BAD, BAIAP2L2, BAK1, BAMBI, BBC3, BCAP31, BCAS4, BCDIN3D, BCL11A, BCL3, BCLAF3, BIK, BIRC5, BKGD, BLTP3A, BMI1, BRD1, BRD2, BRPF3, BSN, BTN2A1, BTN2A2, BTN3A1, BTN3A2, C12orf57, C18orf54, C19orf12, C1GALT1C1, C1QL1, C1QL4, C1QTNF1, C1RL, C1S, C22orf23, C3orf18, C3orf62, C5AR1, C5orf22, C6orf89, C8orf76, CABP7, CACNA2D2, CADM4, CALM3, CAMK2D, CAMKV, CAND1, CANT1, CAP1, CAP2, CAPN1, CARD10, CASP3, CASTOR1, CATSPERZ, CBFA2T2, CBLB, CBX1, CBX2, CBX4, CBX6, CBX7, CBX8, CBY1, CCDC110, CCDC120, CCDC157, CCDC167, CCDC22, CCDC43, CCDC61, CCDC71, CCDC8, CCDC88B, CCDC9, CCM2L, CCND2, CCNE2, CCNO, CCNQ, CD163L1, CD83, CDC27, CDC42EP2, CDC42EP3, CDC5L, CDCA5, CDK5, CDK5RAP1, CDK5RAP3, CDKN1A, CEACAM19, CEBPB, CENPU, CEP19, CEP295, CEP295NL, CERS5, CFAP418, CFAP91, CFAP92, CFAP96, CFAP97, CFL1, CHD8, CHKB, CHPF2, CHST15, CHST2, CITED4, CLASP2, CLCN4, CLCN6, CLDN15, CLEC2L, CLEC4A, CLSTN3, CMTR1, CMYA5, CNBP, CNN3, CNPY4, COBLL1, COL11A2, COL26A1, COMMD2, COMMD3, COMMD7, COMT, COPG1, COPS6, COX11, COX14, COX17, COX8A, CPNE5, CPPED1, CPSF3, CPT1B, CRELD2, CRKL, CROT, CSNK1E, CSRNP3, CSRP1, CTBP2, CTPS1, CUL4B, CUTA, CXXC4, CYB561D2, CYB5R1, CYB5R3, CYP20A1, CYP2D6, CYP3A5, CYP4A11, CYP4X1, CYTH1, DACT3, DAG1, DALRD3, DAXX, DBF4, DBF4B, DCAKD, DDX17, DEK, DELE1, DEMA1, DENND4C, DENND6B, DERL1, DGCR6L, DGCR8, DHFR, DHX29, DHX34, DHX57, DHX8, DIAPH1, DIP2B, DIPK2A, DISP3, DKC1, DLGAP2, DMPK, DMTF1, DMWD, DNAJC1, DNAJC22, DNAJC4, DNAL4, DNASE1L1, DNMT3B, DOCK3, DPF2, DPM1, DPY19L4, DRAXIN, DRC5, DRG1, DROSHA, DTNBP1, DUSP15, DUSP18, DUSP3, DUSP6, DYNLT2B, DYRK2, DYRK4, E2F1, EBP, EEF1AKMT2, EEFSEC, EFCAB13, EFCAB14, EFCAB6, EFEMP2, EFTUD2, EHBP1L1, EHD1, EIF1AX, EIF2A, EIF3L, EIF4E, EIF4E3, EIF4ENIF1, ELAPOR2, ELFN2, ELOC, EMD, EMG1, EML2, ENGASE, ENO2, ERAS, ERICH1, ESRRA, ETFA, ETHE1, ETV4, EWSR1, EXO5, EXOSC10, FAAH, FAIM2, FAM151B, FAM171A2, FAM227A, FAM241A, FAM3A, FAM50A, FAM53B, FAM89B, FAM8A1, FAM91A1, FANCF, FASTK, FAT3, FAU, FBXO2, FBXO25, FBXO32, FBXO44, FBXO45, FBXO46, FBXO6, FBXW11, FCHSD1, FERRY3, FGF18, FIS1, FKBP2, FKRP, FLNA, FLRT1, FMC1, FMNL3, FOCAD, FOXJ2, FOXO6, FOXP1, FRMD8, FRMPD4, FSBP, FSTL1, FTSJ1, G6PC3, G6PD, GAL3ST1, GAL3ST4, GALM, GALNT11, GALNT8, GALR3, GAS2, GAS2L1, GATA2, GCA, GCAT, GDF7, GDI1, GEM, GEMIN6, GFOD1, GGA1, GIGYF1, GIPR, GJC1, GK5, GMPPB, GMPR, GNAI2, GNB1L, GNB2, GNG8, GNPDA1, GOLPH3, GOSR2, GPATCH8, GPBP1, GPBP1L1, GPC2, GPKOW, GPM6B, GPR137, GPR171, GPR26, GPR27, GPX8, GRB14, GRIP1, GRIPAP1, GRM3, GRM4, GRN, GSK3B, GSPT1, GSTCD, GTF2E1, GTPBP1, GTPBP2, H1-0, H1-10, H1-2, H1-3, H1-4, H2AC11, H2AC15, H2AC6, H2AC8, H2BC11, H2BC15, H2BC4, H2BC5, H2BC6, H2BC7, H2BC8, H3C10, H3C6, H4C11, H4C3, H4C5, H4C8, HACD4, HAUS6, HAUS7, HCCS, HCFC1, HDAC10, HDAC3, HDAC5, HDAC6, HELB, HEMK1, HEXIM1, HEXIM2, HIC2, HIF3A, HIPK2, HLA-DMA, HLA-DPA1, HLA-DPB1, HLF, HMCES, HMG20A, HMGA1, HMGB1, HMGN4, HNRNPC, HNRNPLL, HOMER1, HROB, HS1BP3, HSD17B8, HSP90AB1, HTR7, HYAL2, HYAL3, IAH1, ID2, IDH3G, IFIT3, IFIT5, IFRD2, IFT22, IFT56, IGSF10, IKBKG, IL6ST, ILRUN, IMPDH2, INAFM1, ING2, INKA1, INPP5J, INTS12, INTS8, IP6K1, IPO9, IRAK1, IRF2, IRF2BP1, IRGQ, IRS1, ISL2, ISY1, ITGA2B, ITGB1BP1, ITGB8, JARID2, JMJD1C, JOSD1, KAT5, KATNAL1, KCNB1, KCNB2, KCND1, KCNG1, KCNH2, KCNH3, KCNJ4, KCNK4, KCNK7, KCTD20, KDM1B, KDM5B, KIAA1217, KIAA1549, KIAA2013, KIDINS220, KIF13A, KIF20B, KIF3B, KITLG, KLHDC8B, KLHL12, KLHL22, KLHL27, KLHL9, KLRG1, KMT2D, KNCN, KPNB1, KPTN, L1CAM, LAGE3, LAMB2, LAMP2, LAMTOR4, LAPTM4A, LARP4, LARP7, LAS1L, LDAH, LEMD2, LGALS1, LGALS3BP, LHPP, LIMA1, LIMK2, LINGO1, LIPA, LITAF, LLPH, LMBR1L, LMF2, LPCAT3, LRCH4, LRP2BP, LRRC23, LRRC37A, LRRC37A2, LRRC41, LRRC46, LRRC58, LRRC61, LRRC73, LSM12, LTBP3, LUC7L2, LURAP1, LZTR1, M6PR, MACROD1, MAD2L1BP, MAD2L2, MAFF, MAGIX, MAP3K1, MAP3K11, MAP4K2, MAP4K3, MAP7D2, MAPK11, MAPK12, MAPK13, MAPK8IP2, MAPKAPK3, MAPRE1, MAST2, MBLAC1, MBOAT2, MCAT, MCM2, MCM7, MCRS1, MCTS1, MCUR1, MDGA1, MECP2, MED12L, MED15, MED17, MEIOC, MEIS3, MELTF, MEN1, MEPCE, METAP1, METTL17, METTL3, MFF, MFN2, MFNG, MFSD2A, MGLL, MICALL1, MID1, MIER3, MIIP, MKNK1, MLLT10, MLLT3, MMACHC, MMD, MOB3C, MOCS3, MON1A, MORC2, MORN2, MOSPD3, MPP1, MPP2, MPP3, MPP7, MRPL10, MRPL14, MRPL49, MRPS18A, MSH3, MSN, MSRB2, MST1, MTAP, MTCH1, MTFP1, MTHFR, MTMR12, MTMR3, MTOR, MTREX, MTSS1, MTTP, MTUS2, MTX3, MUC12, MUC20, MUC3A, MUS81, MUTYH, MYCL, MYLIP, MYPOP, NAA10, NAA40, NAA80, NAGS, NANOS2, NAPA, NASP, NAT16, NAV1, NBEAL1, NCAPH2, NCBP2, NCBP2AS2, NCKAP5L, NDFIP1, NDRG2, NDUFA9, NDUFAF3, NDUFAF6, NDUFB4, NDUFB9, NDUFS4, NECAB3, NECAP1, NEFH, NEUROG2, NF2, NFE2L1, NFKBIE, NFYC, NHLRC1, NIPSNAP1, NMT1, NOG, NOL12, NOL4L, NOL7, NOVA2, NPAS1, NPEPPS, NPIPB2, NPM1, NPR3, NPRL2, NPTXR, NRBF2, NRG4, NRXN2, NSF, NSUN4, NTAQ1, NUB1, NUDT22, NUDT3, NUP153, NXT2, NYAP1, OAT, OFD1, OPA3, OSBP2, OSBPL7, OSGEP, OTUB1, OTUD1, OTUD5, P2RX6, P2RY13, P4HTM, PACSIN1, PACSIN2, PAK2, PANK1, PANX2, PAPOLG, PAQR9, PARD6B, PARP11, PARVB, PATZ1, PCDH1, PCDH12, PCDHGA1, PCDHGA10, PCDHGA11, PCDHGA12, PCDHGA6, PCDHGA7, PCDHGA8, PCDHGA9, PCDHGB2, PCDHGB4, PCDHGB6, PCDHGB7, PCDHGC3, PCDHGC4, PCNX3, PCOLCE, PCOLCE2, PCSK1N, PCTP, PCYT1A, PDCD6IP, PDHA1, PDRG1, PDXP, PDZD2, PDZD4, PEAK1, PEDS1, PES1, PEX13, PEX5, PFDN6, PFN2, PGBD1, PGS1, PHB2, PHC1, PHF1, PHLDA3, PHLDB3, PI4KA, PICK1, PIGX, PIGZ, PIK3IP1, PIK3R3, PILRA, PILRB, PIM1, PIM2, PIM3, PINLYP, PIP4K2A, PIP4P1, PLA2G6, PLAGL2, PLCB3, PLCD3, PLEKHF2, PLIN2, PLOD1, PLOD3, PLP2, PLPP1, PLS1, PLXNA3, PLXNB2, PNCK, PNMA3, PNMA6A, PNMA8A, PNMA8B, PNP, PNPLA3, PNPO, POC1B, PODXL2, POFUT1, POLA2, POLDIP3, POLH, POLR1C, POLR2F, POMGNT1, POP4, POP7, POPDC2, PORCN, PPA2, PPFIA4, PPIL1, PPP1R12B, PPP1R14B, PPP1R2, PPP1R35, PPP1R3F, PPP2R5B, PPP5C, PPP6R2, PPT1, PQBP1, PRAF2, PRDX1, PRDX5, PRIMPOL, PRKAG2, PRKD2, PRMT8, PRPF40B, PRPH, PRPS2, PSMD14, PTGIS, PTPN1, PUM2, PUS10, PVR, PXMP4, PYGM, QARS1, QPCTL, QRICH1, RAB27B, RAB2B, RAB7A, RAB9A, RABIF, RABL2B, RABL3, RACGAP1, RAD51AP1, RAD54B, RANBP1, RANBP17, RANBP9, RAP1B, RAP1GDS1, RAPH1, RASGRF2, RASGRP2, RASL10A, RASSF1, RBFOX3, RBM24, RBM3, RBM5, RBM6, RBMS1, RCN2, RCOR2, RDH10, REEP3, REL, RELA, RELL2, RENBP, REPIN1, RGL2, RHBDD1, RHBDD3, RHEB, RHEBL1, RHOA, RHOB, RIMKLB, RIMS3, RING1, RLF, RMDN2, RNASEH2C, RNF114, RNF123, RNF13, RNF139, RNF14, RNF168, RNF182, RNF185, RNF215, RNF8, RNPEP, RPL10, RPL7, RPN1, RPP30, RPRML, RPS10, RPS10-NUDT3, RPS18, RPS6, RPS6KA3, RPS6KA4, RRAGA, RRP7A, RSL1D1, RSPH9, RTL10, RTL9, RTN4R, RUNDC3A, RUNDC3B, RUVBL1, RWDD3, RWDD4, RXRB, RYBP, SAC3D1, SAE1, SALL2, SAMM50, SANBR, SAP25, SAXO6, SBF1, SCAPER, SCARF2, SCGN, SCMH1, SCN1A, SCN2A, SCN3A, SCRN2, SCUBE1, SCUBE3, SCYL1, SDC1, SEC14L2, SEC61A1, SELENOM, SELENOO, SELENOT, SEMA3B, SEMA3F, SENP5, SEPTIN5, SEPTIN9, SERHL2, SERINC5, SERP1, SETD9, SF1, SF3A1, SFI1, SH3BP1, SH3KBP1, SH3PXD2B, SHANK3, SHISA4, SHISA9, SHROOM2, SIAH2, SIPA1, SIRT5, SKIDA1, SLC10A3, SLC11A2, SLC12A9, SLC17A6, SLC1A5, SLC24A2, SLC25A39, SLC25A4, SLC25A40, SLC29A1, SLC2A3, SLC35A2, SLC35B2, SLC35E4, SLC36A4, SLC38A5, SLC38A9, SLC39A7, SLC44A3, SLC4A10, SLC4A2, SLC51A, SLC6A8, SLC7A1, SLC8A1, SLC8A2, SLC9A8, SLC9A9, SMAP2, SMARCD1, SMARCD3, SMCO4, SMG9, SMIM29, SMTN, SNAI1, SNAP29, SNN, SNRPC, SNRPD2, SNTA1, SNX11, SNX15, SNX18, SNX25, SNX29, SNX32, SOCS3, SOS1, SP2, SP4, SP6, SPACDR, SPATA2, SPATS2, SPDYE3, SPRY4, SPSB2, SRM, SRRT, SRSF3, SRSF7, SSR4, STAG3, STAMBPL1, STAU2, STIP1, STK10, STK38, STOX2, STPG2, STRN4, STXBP4, STXBP5L, SUB1, SUCLG1, SULT4A1, SUN2, SUPT16H, SUPT3H, SUV39H1, SVIL, SVIP, SVOPL, SYCE3, SYMPK, SYNGAP1, SYNGR2, SYP, SYT2, SYVN1, TAF11, TAF1D, TAF6, TAFAZZIN, TAL1, TANGO2, TANK, TAP2, TAPBP, TARDBP, TARS1, TATDN1, TBC1D10A, TBC1D22B, TBC1D25, TBC1D31, TBCK, TBKBP1, TBL1X, TBR1, TBX1, TCEANC, TCF20, TCF4, TCN2, TCTA, TDRP, TENT2, TERF1, TESK2, TET2, TFE3, TFR2, TFRC, THAP7, THBS4, THOC5, THUMPD2, TIFA, TIGAR, TIGD3, TIMM17A, TIMM17B, TIMP2, TJAP1, TLCD4, TLX3, TM7SF2, TM9SF4, TMBIM4, TMBIM6, TMEM100, TMEM101, TMEM115, TMEM151B, TMEM160, TMEM164, TMEM178A, TMEM183A, TMEM184B, TMEM187, TMEM191C, TMEM213, TMEM217, TMEM243, TMEM253, TMEM255A, TMEM266, TMEM63B, TMEM65, TMEM69, TMEM70, TMEM9, TMSB4X, TMUB1, TMUB2, TNK2, TNNI1, TNRC6C, TOE1, TOM1L1, TOMM22, TOX4, TP53INP1, TPI1, TPMT, TPRA1, TRABD, TRAIP, TRAPPC11, TRAPPC14, TRAPPC2, TRIM24, TRIM56, TRIOBP, TRIP6, TRIT1, TRMT10A, TRMT112, TRMT2A, TRPC1, TRPT1, TSC22D2, TSC22D4, TSPAN3, TSPAN5, TSPO, TTC21B, TTC32, TTLL1, TTLL12, TTLL9, TUBA1A, TUBA1B, TUBA1C, TUBGCP6, TUSC2, TXNDC11, TYMP, TYW2, U2SURP, UBE2T, UBE2V1, UBE2W, UBIAD1, UBL3, UBL4A, UBN2, UBTD2, UBTF, UBXN7, UFSP1, UFSP2, UQCC2, UQCR10, UQCRFS1, UQCRH, USP19, USP34, USP36, USP4, USPL1, VEGFA, VEGFB, VGF, VIRMA, VPS13D, VPS51, VPS52, VSTM2B, WAC, WAS, WDR12, WDR13, WDR35, WDR45, WDR46, WDR53, WDR6, WDR86, WNT3, WWC3, WWTR1, XKR7, XPO1, XPO5, XRCC1, XRN1, XXYLT1, YIPF3, ZBED4, ZBTB22, ZBTB33, ZC3H12B, ZC3H4, ZC3H7A, ZC3HAV1, ZCCHC9, ZCWPW1, ZDHHC8, ZFAND3, ZFAND5, ZFP69, ZFP69B, ZFPL1, ZFR, ZFYVE16, ZGRF1, ZHX1, ZHX1-C8orf76, ZHX2, ZKSCAN1, ZKSCAN3, ZKSCAN4, ZKSCAN8, ZMAT5, ZMPSTE24, ZMYND10, ZNF112, ZNF155, ZNF165, ZNF180, ZNF182, ZNF184, ZNF219, ZNF221, ZNF222, ZNF223, ZNF224, ZNF225, ZNF226, ZNF227, ZNF229, ZNF230, ZNF233, ZNF234, ZNF235, ZNF275, ZNF283, ZNF284, ZNF285, ZNF3, ZNF322, ZNF341, ZNF365, ZNF391, ZNF404, ZNF428, ZNF45, ZNF575, ZNF576, ZNF596, ZNF630, ZNF684, ZNF74, ZNF775, ZNF81, ZNHIT1, ZNHIT2, ZNRD2, ZRANB1, ZSCAN12, ZSCAN16, ZSCAN21, ZSCAN23, ZSCAN26, ZSCAN31, ZSCAN9, ZSWIM5

Column: 41467_2024_52490_MOESM17_ESM.csv--response_id
Genes (23): ANK2, ANO5, BCL11A, CALM3, CCND2, CCNE2, EHD1, EIF1AX, ELAPOR2, FOXP1, GNB2, HMGA1, IRS1, PODXL2, REL, SCN2A, SLC35E4, TBR1, TCF4, TTC21B, VGF, XPO1, ZC3HAV1

Column: 41467_2024_52490_MOESM18_ESM.csv--target_gene
Genes (8): ANXA1, ASIC1, BCL11A, DNMT3B, FOXP1, HMGA1, TBR1, TCF4

Column: 41467_2024_52490_MOESM19_ESM.csv--Primary_Target_Gene
Genes (7): ANXA1, ASIC1, BCL11A, DNMT3B, FOXP1, TBR1, TCF4
